Source: Rummagene, which extracts columns of genes from supplementary tables. Genes are given as human symbols even where the study used another organism, and not in the table's order.

Genes (482): ACSF2, ACSS1, ACSS2, ACTA1, ACTA2, ACTB, ACTBL2, ACTC1, ACTG2, ACTR5, ACTR6, ACTR8, ADI1, AFG2B, ALG9, ANAPC10, ANAPC11, ANGEL1, ANGEL2, ARHGEF18, ARHGEF2, ARL1, ARL5A, ARL5B, ARL5C, ARL6, ASF1A, ASF1B, ATAD3A, ATAD3B, ATAD3C, ATP2A1, ATP2A2, ATP2C1, ATP2C2, ATP6V0C, ATR, ATRX, BIRC6, BLM, BLTP1, BRSK1, BRSK2, BUB1, BUB1B, BUB3, CALM1, CALM2, CALM3, CALML3, CCDC18, CCNA1, CCNA2, CCNB1, CCNB2, CCNB3, CCNC, CCNK, CCNL1, CCNL2, CCNO, CCNQ, CCNT1, CCNT2, CCS, CDC14A, CDC14B, CDC20, CDC20B, CDC23, CDC27, CDC42, CDC45, CDC6, CDC7, CDC73, CDK1, CDK2, CDK3, CDK5, CEP350, CFDP1, CHAF1A, CHAF1B, CHCHD4, CHD1, CHD3, CHD4, CHD5, CHEK2, CHTF18, CKAP5, CKS1B, CKS2, CNOT6, CNOT6L, CNOT7, CNOT8, COG3, COPS2, COPS4, DAD1, DDX21, DDX23, DDX50, DDX59, DNA2, DNAAF1, DRC3, DSCC1, DTYMK, DUSP23, EBNA1BP2, EHMT1, EHMT2, EIF3H, ENO1, ENO2, ENO3, ENO4, EP400, EPC1, EPC2, ERCC2, ESCO1, ESCO2, ESD, FEN1, FHDC1, FMNL1, FMNL2, FMNL3, FOXM1, FOXO1, FOXO3, FOXO4, FOXO6, FZR1, GAPVD1, GEN1, GINS1, GNL2, GOT1, GOT1L1, GOT2, GPS1, GRID2IP, GTF2F2, H2AC1, H2AZ1, H2AZ2, H3-3A, H3-3B, H3-4, H3-5, HDAC11, HLTF, HMG20A, HMG20B, HRC, HSPA9, HUNK, IGBP1, INF2, ING1, ING2, ING3, ING4, ING5, IWS1, KAT6A, KAT6B, KAT7, KAT8, KIF11, KIF15, KIF17, KIF18A, KIF18B, KIF19, KIF22, KIF25, KIF3A, KIF3B, KIF3C, KIFC1, KIFC2, KIFC3, LRRC9, LSM1, LSM7, MACROH2A1, MACROH2A2, MAD2L1, MAPKAPK2, MAPKAPK3, MAPKAPK5, MAPRE1, MAPRE2, MAPRE3, MARK1, MARK2, MARK3, MARK4, MASTL, MCM10, MCM2, MCM3AP, MCM5, MCM7, MCM9, MED31, MKNK1, MKNK2, MLST8, MON2, MRE11, MRPL36, MTOR, MUS81, MVD, MYBBP1A, NAA15, NAA16, NAA25, NAA38, NCAPD2, NCAPH, NF1, NFYB, NIPBL, NKTR, NOCT, NSFL1C, NUP107, NUP93, ORC1, ORC2, ORC5, OTUD6A, OTUD6B, PAK4, PAK5, PAK6, PCNA, PCSK9, PDE12, PEDS1, PEDS1-UBE2V1, PEMT, PFDN2, PFDN4, PFDN5, PFDN6, PGAP1, PHKG1, PHKG2, PIF1, PIN1, PLAA, POLA1, POLD1, POLD2, POLE3, POLR1A, POLR1C, POLR3F, PPID, PPIG, PPIL6, PPP1CA, PPP1CB, PPP1CC, PPP1R7, PPP2R5A, PPP2R5B, PPP2R5C, PPP2R5D, PPP2R5E, PRC1, PRDX1, PRDX2, PRDX3, PRDX4, PRIM1, PRKAA1, PRKAA2, PRKDC, PSMA1, PSMA4, PSMA6, PSMB11, PSMB2, PSMB5, PSMB8, PSMC1, PSMC3, PSMC6, PSMD11, PSMD12, PSMD14, PSMD4, PSMD6, PSMD8, PUS3, RAB12, RAB1A, RAB1B, RAB33A, RAB33B, RAB35, RAB41, RAB6A, RAB6B, RAB6C, RABGEF1, RAD17, RAD18, RAD23A, RAD23B, RAD50, RAD51, RAD51B, RAD51C, RAD51D, RAD52, RAD54B, RAD54L, RAD54L2, RAE1, RBBP5, RECQL, RFC2, RFC3, RFC4, RHOJ, RHOQ, RNASEH2A, RNF20, RNF40, RPA2, RPA4, RPL32, RPS20, RPS24, RPS4X, RPS4Y1, RPS4Y2, RTF1, SAC3D1, SDAD1, SEC22A, SEC22C, SENP1, SENP2, SENP3, SENP5, SETDB1, SETDB2, SETX, SF3A1, SFSWAP, SIN3A, SIN3B, SIRT1, SIRT2, SIRT3, SIRT4, SIRT5, SLC9A3, SLC9A6, SLC9A7, SLC9A8, SLC9A9, SMC1A, SMC1B, SMC2, SMC3, SMG1, SMPD2, SNF8, SOD1, SOD3, SPTLC2, SPTLC3, SRCAP, SSRP1, SSU72, SUMO1, SUMO2, SUMO3, SUMO4, SUPT16H, SUV39H1, SUV39H2, TAF10, TAF12, TAF5, TAF5L, TAF6, TAF6L, TBP, TBPL1, TBPL2, TCEA1, TCEA2, TCEA3, TCEANC, TENT4A, TENT4B, THG1L, TIMELESS, TLK1, TLK2, TNNC1, TNNC2, TOP1, TOP1MT, TOP3A, TOP3B, TSG101, TSSK1B, TSSK2, TSSK3, TSSK4, TSSK6, TTC39A, TTC39B, TTC39C, TTC4, TTK, TUBB1, TUBB6, TUBB8, TUBD1, TUBE1, TUBG1, TUBG2, UBE2A, UBE2B, UBE2D1, UBE2D2, UBE2D3, UBE2D4, UBE2E1, UBE2E2, UBE2E3, UBE2O, UBE2S, UBE2V1, UBE2V2, UBE2Z, UBR1, UBR2, UBR3, UBXN2A, UBXN2B, USP10, USP13, USP14, USP16, USP20, USP30, USP33, USP45, USP5, USP51, VBP1, VCP, VPS25, VPS29, VTI1A, VTI1B, WDHD1, WRN, XPO1, XRCC3, XRN1, YEATS2, YEATS4, YIF1A, YIF1B
Column: supp_3.2.273_TableS7.xls-Table_S6-Unnamed_2
Caption: Supporting Information

Paper: PMC3564987
